Paper: PMC10807170 (part 8 of 11)
Gene lists read by software from the paper's tables and supplementary files (Rummagene). Names were converted to human gene symbols, whatever the organism studied; row order is not kept.

Column: 12864_2024_10013_MOESM4_ESM.xlsx-Delta_DEGs-Unnamed_15
Genes (1526): KRR1, MRPL36, MRPL48, RCOR1, STX2, CENPX, CANX, RASSF4, GNG12, ABCD4, LBR, EIF4G3, CALCOCO2, CIMAP3, PLAG1, GEMIN2, EPHX2, PCNT, ZNF770, MYADM, TAOK2, SREK1, PNRC2, RANBP1, U2SURP, CREBRF, GCNT1, RFX2, CCDC186, TSLIG1, EIF3D, CBLN1, CRH, ACBD3, RBM23, NUDT9, SHOC2, AIMP1, MSI2, HOOK2, DUSP4, PLCB4, MRPL17, RALA, RBM5, ACOT13, GPATCH8, NRSN2, LHPP, TMEM176A, MTIF3, PIP4P2, SMAP2, UNC45A, NSRP1, NFATC2IP, SKIC8, RAB39B, EIF2AK2, MED29, DDX19A, EIPR1, ESF1, PPP4R1, EPB41L1, RAD21, ABRACL, RUFY1, MAP9, XRN2, RPS14, SELENOP, SMC5, POLR3D, UQCC1, ZKSCAN1, EMB, EVA1A, DCAF8, VMP1, ANO10, NELFA, EXOSC1, ZNF518A, USP16, NR4A1, DNAJA1, MAD2L1BP, VASP, ZC3H18, RPA2, TPH1, TPRKB, RP9, PIGBOS1, NSD3, ARHGEF9, SERBP1, CNOT4, BTBD1, CYB5B, RPS6KA2, SNX4, OSBPL8, VHL, RABL6, UTRN, UBE2K, TOP2B, PSMB6, PDIA6, DNPH1, GOLPH3L, PRPF6, HDGFL3, LTN1, SESN2, DNAJC25, SLC39A7, SDF2L1, SARNP, HMGN4, SNX5, BRF1, BRD4, ZNF766, CUL5, PCDH17, CWC27, RAF1, PRPF4, PHACTR4, NDUFAF5, BCCIP, NDUFB8, LSAMP, ARL16, IFRD2, TMEM131, CDHR3, MROH1, ZC3H14, FAM3A, MRTO4, GADD45GIP1, TSC1, CTNNA2, RDH11, MRPL27, BRAF, R3HDM1, AACS, MEGF9, MAP1B, JAKMIP2, DLK1, GPRIN3, PRKDC, WFDC2, MSH3, STK40, RIOK3, JMJD4, FADD, TP53I3, ZNF326, PSMD14, IRAK1BP1, HDLBP, SSX2IP, PRPF19, SPA17, JMY, ORMDL2, FMNL2, ZDHHC5, NBEA, RUSC1, DNAJC7, ERC1, UROD, PHF20L1, JPT2, RNF6, UMPS, DFFA, FNBP1L, COPS6, SDHAF1, PRPF40A, PCCB, PLEKHA5, IL6ST, ZC2HC1A, THUMPD2, DNAJC15, TMED4, MAN1A2, ZCCHC8, MZT2A, ARRDC3, ALG1, CCS, CHCHD7, PRKCZ, SDAD1, INO80, GTPBP8, ZNF33A, TAF1, AK9, SLC35B1, CREBBP, TCEAL8, HMGXB3, UBB, EMC4, RBMS1, SRSF4, CHD8, MRPL32, UBE2E1, PSEN1, EPCAM, TPM1, NIT2, COL27A1, TUT4, MRPS25, FIGN, VDAC3, MRPL13, MAP4, IDH3G, LRRC42, GARS1, PARVB, BKGD, EEIG1, CCT6A, SPAG16, PCDH11X, MYO1C, HDAC1, PTCD3, RAB22A, NAE1, SUCO, SSRP1, PARP1, ERN1, MID1IP1, MRPL11, RHOB, TYW3, VAV2, CCDC112, STAU2, IGSF9, CBX1, SMG7, STK4, ELF3, FRYL, PRKCI, SPINT2, HEBP2, ERICH3, STK33, RPAP2, PDE5A, UQCC3, RRP1, DNAJC9, MAP3K11, TIMM50, GBA2, MUS81, ANXA5, TAF1D, MRPL21, TTLL7, PLPP5, EIF5, DDIT3, ROCK1, GPR160, ARGLU1, PMM1, PIBF1, LRRC57, ARPC5L, MAVS, FNIP1, SYT1, MGA, CHGB, RBFA, CNBP, SPINK1, NCOR1, ZNF583, PDE12, CPM, C21orf58, IFT81, USP48, ATP5MC2, OSTF1, NEDD4L, NR2F2, TFDP2, KIF5B, HNRNPR, PTPN1, AURKAIP1, C20orf96, CIB1, SRSF5, PNKD, ATM, TSHZ2, GOLGA3, SCAF11, MPC1, LARP7, SH3BP5, SLX4IP, FLYWCH2, MFSD6, SEPTIN9, DNAJC8, PPP2R5C, PRKRA, HSDL2, TCEAL1, EMC3, NCBP2AS2, PPIL4, STIM2, NASP, GTF3A, MAK16, UPF2, ACAP2, TTC3, CDC37, ING3, TIA1, UBTF, COA1, DDX27, ZRANB2, SART1, NGRN, TMCC1, DCAF11, CASP6, UBE2B, EWSR1, HDAC2, PKN2, UHRF2, DHX9, ALDH6A1, TOP1, TKT, NAA15, FAM120A, ETFB, PDAP1, ZCRB1, FBXO9, SCNM1, CXXC1, PHGDH, NUDC, NUBP1, NT5C2, KMT2E, SEM1, GAS2L3, SMC3, ICE2, TBC1D16, MCPH1, FER, HSPD1, COX6C, SNX9, RDX, LGMN, RTN4, PMS1, RFXANK, MAF, CDKL2, HNRNPDL, GHRL, RSBN1, DYNC1LI2, ARHGAP35, MRPS6, TCEAL5, H2AZ1, FBXO16, CEP63, NSA2, RASSF6, TUNAR, KIFC2, GTPBP4, RPL38, NIPAL3, EGR1, CBX3, MAP4K5, MRPS26, EIF3I, GLIS3, POP5, HIRIP3, APC, UBN1, CELF4, WDR43, XRCC5, MYO6, BDH2, CSDE1, QPRT, FAM227A, NTS, TMOD3, MAP2K7, MRPL54, LRRFIP2, CUL4B, RFC1, MPHOSPH8, PLCL1, GPBP1, RPS20, DENR, NCOA4, PLEKHA3, SEC22C, TAF7, PDCD10, USP51, RANBP2, WDR33, NAPG, GON4L, C15orf40, GADD45A, MPI, HNRNPAB, SUPT5H, KLHL22, ISG20L2, SSR3, FNBP4, CKMT1A, IFNAR1, COBL, PIK3R1, RNF113A, MRPS30, NVL, PIM3, PCSK1, RAB1A, PAXX, MAP7, IFT22, DEK, GRB2, ECH1, PKIB, TMEM219, MLEC, G3BP1, KDSR, ERLEC1, SRPK1, UPF3B, POLR3GL, COA4, PPFIA1, SBF2, XPC, YTHDC1, PHF14, FAM229B, LRRC59, CIAO2B, CNKSR3, DCTPP1, SPATS2L, MICU2, CCDC30, ZCCHC17, CTR9, CDC42BPA, MAP1A, MRPL23, MLF1, MED15, RUVBL1, SLC31A1, RBM39, HTT, CA8, RECQL, MMP15, CEP126, ZNF791, ZNF3, MRPS5, NEMF, TCEAL9, GTF2F2, KCNK17, SPRYD7, ZNF638, SRA1, IQCE, ETS2, RAB11FIP1, CADM1, UGGT2, VCP, CMC2, LCORL, CDK12, PAPOLA, NR2F1, CD55, CHD9, MFAP1, NOP53, EIF1AD, PDLIM7, DHX36, PTPN4, FEM1C, TARS1, SRP54, KLHL18, RAB3B, TDG, NUB1, TRO, DRC4, EMC2, SEMA3A, DSTN, PBDC1, THUMPD3, ODF2L, CCDC57, GGNBP2, ARL15, ZNF395, UBE2L6, S100A10, DHX57, DLG1, CLGN, UVRAG, FBXW5, SUPT3H, TSR2, FAHD1, RNF181, ALCAM, TCEAL2, TMTC4, SEC63, LARP1B, ACAT1, SPEN, NOSIP, NAGK, ITSN2, ZNF483, AP3B1, SCFD1, SF3B5, SSB, SPTSSA, DCAF10, STMN4, NKAP, KMT2A, PPP1R9A, SH3KBP1, SLC30A8, F2R, FBXO28, TMED9, DNAJC2, MXI1, ANP32B, AHI1, GBF1, SYNCRIP, RNF128, VEZF1, RRP36, ABHD5, DNTTIP1, USP8, SEPTIN11, ANKH, WDR59, CCDC174, ADD3, APOA1, SAP30BP, SLMAP, METTL23, SART3, AKAP12, KAT5, TMEM41A, HMGN5, PSME1, MRPL33, CDC73, ATXN7L3B, CCDC82, CHORDC1, KIFAP3, IFT88, SNRNP25, NRDE2, RNF217, PLRG1, FUS, AFF1, TMEM190, IST1, TMEM126A, VDAC1, ZNF316, PSMD2, RBM25, ACIN1, MYSM1, MYO1B, SMURF2, CCDC50, DDX21, ACSL3, MSL3, AKAP8L, PPP1R21, RNMT, CTDSPL, SMNDC1, KIF21A, LEO1, CA11, RNF8, SEPTIN7, DIS3, SERPING1, PFKP, GRK4, RAP1A, BNIP2, RBM6, ALYREF, MSANTD3, GOLGA2, ST3GAL5, CACNA1H, C1RL, MTLN, VPS53, EXOC4, DST, EIF2AK4, SPTLC1, NR2C1, TACC1, C9orf78, CYTH2, POLR3H, CLPTM1L, TAF2, CCDC88C, SRRM1, MCFD2, UBE2Q2, ASH2L, NAP1L1, SEPHS1, CDK2AP2, NOL8, PBXIP1, MRPL24, FAM32A, FAM50A, AMDHD2, RGS12, KDM4B, RO60, MTG1, ELF2, MAGI2, SYAP1, CCDC107, ZNF281, UXT, RNASEH1, USP27X, PCLO, RIOK1, BLVRA, PPP1R12A, DCAF5, FUZ, ZBED5, TCEAL3, APLP2, KHDC4, MESD, EIF2A, MPHOSPH10, TOPBP1, PPIG, AHCY, FAM120AOS, PPM1G, GPATCH2, DZIP1, NFRKB, OSBPL2, HES1, FAM161A, FAM241B, UBE2G2, CHD6, H2AZ2, YDJC, SRSF3, ARHGEF7, ZNF33B, CEBPZ, CPT1C, KRT19, ARFRP1, NRIP1, TCF25, ZDHHC20, NKTR, SMIM14, DNAAF2, CXCL12, DPH3, FAM204A, WBP4, SLC25A37, EHBP1, STMN2, RPL4, SYNE1, ILF3, DMKN, PLAC8, STAU1, ZC3H13, RRP1B, SAAL1, ARLN, KMT2C, GOLGA8A, ZNF397, PRP4K, NIPBL, TUBGCP2, SNRNP35, RPN2, CDK5RAP3, ACAD9, GLO1, NME7, H4C3, GLRX2, DNMT3A, HTATSF1, SETD3, ENTPD4, ALAS1, DDHD1, RIF1, DHRS7, TIMCC, ZMYM4, PER1, NBL1, TIPRL, ZNF324, HADHA, SMARCA5, CCDC25, FRA10AC1, ANAPC16, SFXN1, PSMD7, SPIRE2, SENP7, B3GALT6, PSME2, ZBTB17, PDCD4, AKAP13, CCDC184, NPC2, PSMG1, CACFD1, FAM162A, PSAP, ZNF429, CRYBG3, TRIO, LPIN2, ARPC2, PABPC4, MAST4, RIMS2, POMT1, MRPL30, HSP90B1, ERBB3, ICE1, DSC2, ACADVL, SNX2, GLUL, TEX261, EIF3A, SFT2D2, ECHDC1, MYO9A, GTF2E2, HNRNPM, PIPOX, KDM5B, OSBPL9, TECPR1, SGTB, PI4KA, RNF20, CKAP4, DYNC1H1, CABIN1, NBR1, RTF1, RSRC1, PTPRD, ABHD15, EID2B, ZNF587, FAM133B, DYNC2I1, VPS36, SLC4A1AP, TNRC6B, PHF5A, CARD19, NPM2, SRPK2, BCAT2, SAFB, ATF7IP, SRPRA, ABCA3, NECAB3, SAFB2, TAF3, EML4, SLC7A2, SEPHS2, SCN9A, PTTG1IP, PLXNA2, MCTS1, CLHC1, DNAJC21, FOXJ3, DEDD2, SMAD1, MED10, NME1, SRRT, ALDH9A1, FBXW7, SETD2, PA2G4, SAE1, TXNRD1, STAT5B, PMAIP1, MYNN, GABARAP, IFT46, CNST, CNPY2, DDX42, ZNF292, BCL7A, PRMT2, PSMD9, GPALPP1, CALB2, AMACR, UBE2L3, PRDX4, TAX1BP1, FBL, BDP1, PHAX, SLAIN2, NME3, N4BP2L2, INPP1, EIF4EBP1, MYH10, HILPDA, ING5, MED1, RALBP1, ARMCX4, YBX3, ANKLE2, PSMA6, RBM18, RRP15, ORMDL3, PRXL2A, VPS13A, KIF2A, NOPCHAP1, GAP43, STXBP4, TFF3, LMBR1L, CDC40, SMARCC1, EIF3K, LAMB1, BCAS4, MRPS35, TPM4, DOCK1, H1-0, PDS5B, CIRSR, URM1, SUGT1, UPF3A, LUC7L, RB1CC1, YME1L1, ZBTB38, GLRX3, ATRN, USP9Y, GOLGA5, RANGRF, PRRT3, AP3M2, NUCLEOLIN, RGL3, PCNX4, USP47, GMDS, STXBP5L, CTSA, IMMT, NEGR1, CALM2, GNPTAB, SPPL2B, FDX2, MRPS28, RBM22, CCDC24, TSLIG2, PEBP1, MAGOHB, EPRS1, BAP1, PSMB4, NFKBIA, ARG2, BUD31, ACSF3, REXO2, CAPZB, ARID5B, BRD9, CATSPER2, METAP2, EGFL7, PPP1R2, PMPCB, CAPN10, LAP3, CYB561, LRP10, EXOSC10, TMEM196, ATF4, ANKS3, NOP56, ITFG2, MTRFR, RNF111, MRPL1, ARFGEF1, EIF3J, DDX5, PPWD1, RAB3IP, PDCD11, HLTF, TTBK2, PIM2, PCNP, RSPRY1, RBM3, CCNT2, GIPR, PELP1, BPTF, SUCLG1, DDX49, HACD1, PSMC6, RRP8, COIL, STRN3, ZNF148, TMEM41B, FUNDC1, PRDM2, BLTP1, NDUFS3, DNAJC17, TFRC, HECTD2, SRGAP1, REXO4, CEP57, USH1C, PDHX, SRP68, OFD1, RPS8, COX4I1, USP36, MRPL28, SMC1A, DCTN2, KMT2B, ZNF605, ZC3H6, AKAP8, ABI2, TXLNG, SERGEF, STARD7, PYM1, PSIP1, MRPL20, ATP13A1, ZMAT2, TRA2B, TM9SF4, COX15, ARHGAP5, CD2AP, TMEM259, GIGYF2, EXOSC9, PPFIBP1, ERICH1, TOLLIP, TRAPPC2L, SCAND1, TOMM20, ARL4D, ANKRD13C, SRP72, PRPF38A, IARS2, TSPYL2, PHF20, PRICKLE2, PSMA4, SNX1, CCDC59, STX12, HP1BP3, SEC23IP, RTN4RL1, ZC3H15, BACE1, ANKRD12, ZNF75A, PANK2, NXPE3, GNL3L, YY1, SENP6, UBTD2, AGPS, SANBR, HDGF, SOX2, PAIP2, SLC25A36, FYRD1, SMC2, TMEM141, CCDC91, PLCXD3, NABP2, COA3, SMARCC2, MRPS16, RBM28, ITFG1, KIF13B, MIA2, PABPC1, RNASEH2C, RNF168, HSPA9, SUN1, GPX1, ZNF503, SYT7, SREK1IP1, STAT3, CLN5, C11orf58, TASOR2, ZNF462, RB1, AP3D1, CTSB, DTNA, BRD8, RARS2, SETD5, SLC25A13, POLR2E, ORAI2, CAST, GTF2F1, YWHAB, TMEM123, SEC13, MSRB1, HMGB3, SF3B1, TSEN54, TRAP1, CTNNAL1, GTF3C3, TENM2, CDC5L, FSAF1, METTL2A, KRTCAP3, VWA5A, SNAP29, ZNF24, SEC62, TP53BP1, VWA1, IBTK, PHF6, DHDDS, RAPGEF1, IFT27, SH3YL1, ADH6, UFL1, SNU13, RABEP2, ZC3H8, IK, TMEM101, WBP11, TMEM50A, MACF1, ITGAE, PI4K2B, CDCA7L, ARB2A, C19orf12, EPC2, RSRC2, PCM1, ASPHD1, EPSTI1, CNOT2, ERCC3, ANAPC5, TRMU, ATG16L2, ENO1, BCAS2, MOSPD2, HSPH1, BAZ2B, VPS26A, DESI2, PBRM1, CP, ANKRD17, TSLIG3A, RHOQ, KCNB2, NTM, EME2, SLC4A7, VAMP8, PAFAH1B1, MRPS34, TPR, ASH1L, EIF2B4, KAT6B, GRIN3A, NBN, ABCF1, TRAPPC6A, LIMS1, FOS, TOPORS, TCEAL4, IER2, DNAJC1, TBC1D1, BLCAP, TEX9, TRIM37, TRIP11, MYO10, IFT57, ZNF576, SMIM26, SBDS, RFK, FBXO11, XPA, HECTD1, ELP5, TET1, GCNT2, HNRNPC, C22orf42, MRFAP1L1, NOL7, STX18, TPP2, RNF149, CCNDBP1, FRMD4B, SPATA33, CHRAC1, LONP1, ARFGAP3, HACD3, OCIAD2, TSGA10, RUVBL2, CHD1, TRPT1, TERF2IP, KIAA0586, NAT9, NGDN, GXYLT1, P4HA1, YIPF5, EEF1E1, NDUFB10, UIMC1, ARL6IP5, DYNC1I2, PRSS12, SPTBN4, UFM1, CLK1, TRIM56, COX20, RPS6, MSANTD4, PHTF2, ARSK, ENDOV, CHD7, FN3KRP, JTB, GGCT, WASHC3, SF3B2, ANAPC11, NARF, SPOP, HOOK1, SFSWAP, MAML3, DDX39A, EZR, TMEM14C, YAF2, PAK1, IGF2BP2, PHIP, NEK4, RBP1, NCAM1, CFC1, SELENOS, HSP90AB1, SCAPER, RRS1, GORASP1, SNRPA1, MBNL1, BLOC1S6, DBT, SRRM2, PPP6R2, CASR, C6orf62, PUS3, FNDC3A, LRRFIP1, CLK3, UQCC4, ACBD6, BBX, TMEM192, STX8, GDAP1, SNX14, CHIC1, KIF3A, CHD2, CHMP4B, ZBTB48, TLE3, GLG1, VAPB, PSMD12, GOLGA8B, MIA3, SMARCA4, ARHGAP18, C5orf24, RAP2C, CKAP5, CCNL2, NAP1L2, FBXO25, SOAT1, GPAT4, SRF, DNAJB2, MED8, SNRPD1, CHCHD2, DMAP1, CYP20A1, STRIP1, CFLAR, RPL7L1, LRRC8A, TRAPPC6B, PGPEP1, PPIE, DMAC2, NANS, RBBP6, PDXK, CNTN4, SBNO1, TPM3, OS9, EYA3, AFTPH, RSBN1L, IRF2, AP1AR, RNF213, EPB41, FAM219B, CLIP1, FLVCR1, PRNP, JMJD1C, PHKB, DCP2, TCAF1, TSPAN14, PEX1, CYB5A, FANCF, ST3GAL3, MAN2A1, DNAH14, AK2, DNTTIP2, HSPA4, LMAN1, CCDC12, ZNF609, TSPAN12, CEP350, MYO3A, SARS1, RPF2, DHX38, SNW1, CEP112, EDEM2, GPR162, RBMX2, MSH6, MTAP, ZFC3H1, BUD23, CALD1, HNRNPD, SPAG9, PLIN2, GNL3, CUL2, GCC2, C8orf33, TTC1, MIS12, KIF9, SUGP2, SYF2, BMS1, FOSB, RGS9, ARID4A, PTPRM, STIP1, CCPG1, B9D1, DDX50, KMT5B, SON, PRMT5, MTDH, EBNA1BP2, LSM5, CD320, FTSJ3, CHFR, TBP, PRR14L, SLK, NDUFB6, ATF5, BICD1, MYDGF, FGFR1OP2, CCAR1, PSMC5, KAT2B, RIC8A, STAM, TLK2, GCFC2, SMARCD2, IFI6, TSPAN4, ZMYND8, PPME1, FUBP1, GOPC, CWC25, CACYBP, CCDC47, YEATS4, RPL13, DSG2, PCSK7, PARP9, PLSCR1, THOC2, SPATS2, TPI1, SDF2, ANKIB1, FBXO17, STXBP1, CAPN7, NEK1, KPNB1, TSC22D2, NUDCD2, WDR20, KCNH6, MCM7, ZNF451, DCP1B, SURF6, SMARCA1, TGOLN2, MED31

Column: 12864_2024_10013_MOESM4_ESM.xlsx-Delta_DEGs-Unnamed_22
Genes (633): CHODL, B3GALT1, BID, SUDS3, EEF1AKMT4, PCBP2, TPD52, CYCS, MYDGF, NCBP2AS2, PPP1R1A, PRELID1, RPS28, RAB5IF, NME4, NDUFV2, LY6H, POLR2L, ARL6IP4, HHEX, RPL27, TENM3, CLDN6, NTS, RPL18A, DNAJB11, RPS29, TAC3, ZNF286A, CIBAR1, RPL19, RPS23, NIPSNAP2, TMEM258, TENT5A, TP53INP2, RGS4, RPL34, BLOC1S1, TMEM196, SEPTIN3, ACVR1C, AK6, RPL21, CCZ1, PSMC3, TMEM230, SRGAP3, DENND10, RSL24D1, COA8, NDUFB8, HOMER3, ANXA6, CBLN2, ERO1A, RPL6, ARHGDIA, PRMT2IP, IGFBPL1, PYM1, MEX3A, A1BG, PCSK2, CIAO2B, PYY, TUBB, KLHDC2, RPL39, SLIRP, PRELID3B, DLGAP4, CASTOR2, ASCL1, ISG15, PGCKA1, RPL23, TASOR, AP1S1, KANSL1, EEF2, EIF2S3, TMEM147, DDX52, CHCHD10, RO60, CRYBA2, MLF2, RPS3, MEIS1, SPRING1, RAC3, RPL7A, SEC61A1, PIP4P1, CLDN10, LSM10, RAB3A, OTULINL, PHF1, VASP, RPL29, ADGRG1, MAGEL2, UQCRB, WDR45, SST, SRM, HACD3, RAB17, KCNK17, TARS3, FLNA, MRPS12, PAX4, NSG1, RPS6KB2, ADIPOR1, SRD5A1, RPL3, TAF9, RPS26, TZMP1, CSNK2B, MPST, YWHAE, THEM6, ATP5F1E, MRPL41, HAPSTR1, COX6B1, EIF3E, WIPI1, UBE2E3, PSMC1, ATP1B3, NOAZFP, OAZ2, RPS19, RPL18, EDARADD, YWHAH, RPL14, TLE5, MACO1, SNRPG, FEV, RPS21, RPSA, RPS7, BTG1, DPYSL2, FAAP20, CRH, TSC2, LSR, NFKBIL1, TMED2, RPS20, RPS11, FAM241B, TUBB2B, BMERB1, MMADHC, RPS4Y1, FBLIM1, SPNS1, RPL35, STMN1, BAALC, BBLN, IGF1R, RACK1, PDX1, CACNA1A, MANF, CAPRIN1, RPS27, NETO1, RPLP1, RPS25, RPS17, COQ8A, TUBB2A, GSTA1, SMIM32, APOA2, TMSB4X, RPL36A, ATP5MG, RPL36AL, RBBP4, ARID1B, MLXIPL, AGPAT1, UQCR11, ATF6B, LRCH4, IER3IP1, PRRC2A, SYP, RPL31, RPS15A, TMEM97, TCAF1, RPL9, MLST8, NDUFA7, RAMAC, RPL10A, TADA3, LMO2, LY6E, SELENOH, DCC, PSMB7, PRSS2, TMEM219, SARAF, EIF1AY, RPL22, SAMD5, SSR1, FABP5, ADAT1, RPL36, CSRP1, NBEAL2, NDUFB1, ASCL2, NKX2-2, CZIB, SFXN5, KLHL35, SLC25A53, APOC1, PSMA2, COX5A, DNAJC15, RPS15, UCP2, COX5B, SPATC1L, PSMA1, CYB5R1, RPL4, TMSB15A, ZBTB20, CSGALNACT1, ADA2, SNRPE, SOX4, ATP2A3, SERP1, IFI6, TDO2, PTMA, ST6GALNAC5, RPL41, RAP2B, EEF1A1, GPX2, TMEM179B, CCNI, ERO1B, RPS5, CFAP65, COPE, REEP3, GLMP, HRK, PLCL1, RPL28, KIF1A, TIMM17A, LIPC, PFDN5, ELOB, PILRB, CFL1, CENPV, MTHFD2, GAPDH, RETREG1, PTOV1, CCDC167, SALL1, SLC38A1, PCBP4, BORCS7, TP53INP1, ZNF703, HLA-C, KRT7, RPL15, MT1F, SLC35A4, RAD23A, SLC25A6, COTL1, UQCR10, FTH1, RPS16, RPS13, KHDC4, TUFM, RASA4, ZNF562, CLIC1, RBMX, PFN1, PRH1, SLX9, CHRM3, VARS1, B2M, SELENOK, UQCC3, ARL17B, RAB11A, CDH8, TAGLN2, EEF1D, ACVR2A, CDH4, TMEM183A, IRF2BP2, S100A6, RXYLT1, PLEKHO1, ZNF580, PGAM2, LIMD2, PLPPR3, CXCL12, PWWP3A, DYNC2I2, ASPH, IDH2, GPANK1, TMEM163, RPLP0, PPP3CA, PPP1R14B, POLR2J, LIN7A, RPL10, MMUT, YBX1, MMP24OS, OXTR, CCDC124, MRTFB, HSF1, SERF2, P3H1, KPNA2, LSM2, TMOD1, JPT1, C12orf57, ATP5ME, MRPL52, RBM26, SMIM30, AUP1, PPDPF, NICOL1, STAP2, HLA-A, SHISAL2B, ELAVL2, HADH, RPL13A, IGF2BP1, BORCS8, H2AJ, FSCN1, ATP5MF, RBP1, PSMD4, PIH1D1, EEF1B2, WASHC4, ZNF22, STK39, TERF1, RPL12, KRT8, PRDX2, CRIM1, SOX11, MDK, SNRPD2, RPS2, MZT2B, NHP2, RPS18, FKBP1A, APOE, RPL23A, UBA52, SYMPK, BRI3, CKS2, PRAF2, KARS1, AKAP17A, NUDT4, EIF2S2, FKBP8, PRXL2A, LAMTOR2, H3-3A, APEX1, PGD, SMARCB1, WAPL, ATP5MK, NBL1, SSR2, ZNHIT3, POMP, MYL6B, PFDN6, COX6A1, HNRNPA1, NDUFB7, GPX7, CHMP4A, NAA10, NR0B1, MTSS2, HMGA1, ATP5PO, GNB2, RTL8B, TMEM256, SYNC, DEMA1, NELFE, PRDX5, ESYT1, SDF2L1, SCAND1, ARFGEF3, NDUFA11, RPL8, OLFM2, CNKSR3, ATP5MC2, INKA2, SMIM10L1, TNFRSF21, MRPS18B, DDOST, RPL11, SINHCAF, FAM89B, GRIN3A, ZNRD2, RPL37, LYRM4, CNPY2, TMEM132A, H2BC5, EXOC7, SHMT2, MRPL12, RPS4X, AP3S1, RHPN1, GRINA, DPEP1, ATP5MJ, RCN2, MTLN, ETFRF1, SERINC2, EIF4A1, JPT2, TMSB10, TBCC, NOVA1, RPL37A, GPC2, CCNG1, NKAPD1, KXD1, PDCD7, SEC61G, TMED10, RPL35A, PCDH11X, SNU13, ARMCX1, FOXP1, KLHL11, EIF3F, BSG, RPS6, RPL24, POU2F2, CSNK1A1, PPY, IGDCC3, MRPL42, PCDH7, OST4, HSPB1, CDK6, GNG5, RPL27A, CRACR2B, ACTB, ACAP3, RPS14, CDCA7L, PYCR1, MARCKSL1, STMN2, BAG6, RNF114, PRXL2C, RPL38, CISD2, CHCHD2, IRX3, BRD3OS, LRATD2, TRAF4, GYPC, CDC42EP3, COXFA4, CDV3, LBH, POLR2K, PODXL2, C6orf47, SQLE, CYBC1, OXA1L, ADISSP, IAH1, RPS3A, HMGN1, ELOVL5, ATAT1, CD99, NOP53, ELOF1, SSU72, SLC35F5, UQCRQ, MRPS14, TIMP3, MLLT11, ACTR1B, MAD2L2, BSDC1, HNRNPA0, SUMO2, RAP1B, DLL3, SOX2, NNAT, MRPS11, TOMM22, RPS8, NDUFB9, ETV1, RPL7, SMDT1, EIF4EBP2, ERGIC3, CD74, IAPP, RTL6, GPX4, NDN, TIMM10, RASD1, UFD1, SEPTIN6, HDGFL2, C19orf53, GAL, COX7C, STARD10, PLPPR5, CDKAL1, DUSP23, PDIA4, PET100, ATP5PB, EIF3L, CST3, HDGFL3, ZNF358, COX11, SEPTIN9, NDUFA3, RPS10, INS, ZNF664, IGFBP2, MGST1, RPL32, REXO2, RABIF, RPL26, DEPP1, FAU, UQCC2, DYRK1B, TRMT9B, RPS9, ZFP36L2, SMIM29, SBK1, DCUN1D5, NEIL1, RPS27L, RPLP2, TMA7, CD24, TSC22D4, DNAJB9, CRELD2, RPL13, LEPR, CCKBR, RNF5

Column: 12864_2024_10013_MOESM4_ESM.xlsx-EC_DEGs-Unnamed_1
Genes (930): NCBP2AS2, NUDT14, GNAS, ATP6V0B, HYI, PSMB1, SLC2A4RG, HACL2, SELENOM, UXT, SUPT4H1, HSPE1, TAF10, PPP1R17, ARL2, HPF1, H2AC6, RPS17, GFUS, INTS14, ATXN10, AP2S1, P3H4, MRPL43, H1-2, DYRK4, NR2F1, IFT43, PLPBP, SGTA, TXNL1, MAGOH, POLR2C, PPP2R3B, TXNDC9, MRPL58, GCN1, GTF2H5, SNU13, DZIP3, ETFB, HMGCL, TMEM59L, TMBIM4, FLYWCH2, PSMA5, ITM2B, GTF2A2, LSM8, GLRX5, FSIP2, ECI2, DPP7, PARM1, C1QL1, ARL1, KRT10, CHST9, CIAO3, CISD1, TZMP1, BANF1, DIRAS3, MTX1, KIF12, EMC9, ERO1B, NDUFB5, PSMD8, NEDD8, PDCD5, SELENOH, TSTD1, ANKRD65, DHPS, SAMD11, CSTB, SMYD3, HMGCR, SCD, KRTCAP2, SSR4, HAGHL, TRAPPC2L, HTRA1, ATP6V0E1, TMEM263, CD63, IRF3, EGR4, PTMS, SPOCK3, ECPAS, PIGP, GINM1, PLS3, RAP1GAP, SGCD, ZNF91, JUNB, HEXD, SLC39A1, GUK1, ASIC4, SUMO1, BCAM, HSBP1, NAPRT, GNG5, PLGRKT, ST6GALNAC6, CCNB1IP1, IFT25, PYM1, ADA2, ATP5MG, CEP126, MORN2, NDUFS6, HACD2, MAP1LC3A, SOD1, RABGAP1L, HMGCS1, TMEM208, NT5C, CFAP298, BICDL1, ZNRF1, MRPL46, FOCAD, PDZD11, MRNIP, FTL, WASHC3, SERPINE2, GIPR, NSMCE3, SPAG16, CHCHD5, CFAP97, CHMP2A, SYCE1L, ATP5MJ, CYREN, CNIH2, PNKD, DPY30, CALD1, COMMD6, VWA1, PLP2, CHURC1, RASSF7, AQP10, PALLD, CCS, OGA, COQ8B, RMP64, HDGFL2, PIN4, ELF1, UFD1, MVB12A, MAZ, MRPS6, CD59, SRP9, TMEFF2, CD151, ZNF254, CPLANE1, LRIG1, MCOLN3, SEZ6, PLAAT3, SELENOP, SSNA1, UGT2B7, NDUFB4, PCBD1, AGO2, TM4SF4, TASOR, ENSA, EEF1A2, COQ9, SAP18, SRD5A3, GAMT, UBL5, GTPBP6, PKIB, MEIS2, ZNHIT1, SLC50A1, MYO1A, TMEM59, NSG1, FXYD3, VDAC3, NECAB2, SMCO4, NACA, MED16, RTRAF, LRRC24, MOCS2, GRIA2, LAMTOR1, RAMP2, ANTKMT, COPE, SLC40A1, ADH5, TECR, PCNX3, CDC26, CPE, NLRP1, NENF, TGFBR3L, SMARCE1, WASHC4, MGST2, DMAP1, RBIS, LAMTOR4, DBI, KMT5B, SRCAP, CEP295, BEX4, ARMCX6, NDUFS4, PRUNE2, TCAF1, SMDT1, TMEM54, LENG8, SSBP4, TGFB1, SFRP1, SERPINI1, SERTAD1, SELENOI, PCMTD1, DCXR, IGFBP2, INTS11, SLC66A2, HDDC2, PANO1, HES6, XTBD1, CHID1, DPP4, LSM3, ALKBH7, POLR2K, PLIN3, HOPX, TMEM176B, PLPPR5, PTGES3, RPL26L1, TSPAN4, ISOC2, TTR, DNAJC19, UQCRFS1, TP53I3, QPCT, IFI27L2, ARMCX2, MSRB2, ZC3H11A, PSD, SCG2, CCNQ, PDCD10, DECR1, MEP1A, ACAT2, KYAT3, ATP5MC3, PTPRS, PUM3, COPZ1, ARFGEF3, NDUFA6, MICOS13, SMIM30, HM13, DISP3, UBE2B, BORCS6, CZIB, TMEM238, PAX4, PYURF, PSMB2, YIPF2, DHRS2, RASGEF1B, CTSD, PNMA8A, TM7SF2, S100A11, FAM174C, EXOSC7, PPCS, ECI1, MCTS1, MICOS10, DGUOK, MRPL34, PGLS, TMEM205, VTN, UBC, METTL5, NUDT16L1, PATJ, PRRG2, PPP1R14B, SNRPD3, NICOL1, ADGRG1, TIMM17B, CD99, EVA1B, NAT14, THYN1, ROBO1, MTREX, NDUFS2, PRDX6, B3GAT3, COA6, ARFRP1, RAB26, TLE1, CFAP65, COPS9, GON7, DDT, FAM162A, CKLF, MATR3, MYDGF, CXCL1, FTCD, COMMD9, MAPK13, PRR4, C1orf122, UBE2V2, GTF3C6, REEP5, ARF5, TXNDC12, LSM6, KLHDC8B, NAPA, CAPSL, ANXA7, RPS3A, DERL2, NDUFB2, TASOR2, HSD17B10, PLPP5, MDH1, MOAP1, GPBAR1, NPW, PIP4P2, MAB21L4, NUP58, SNX3, SHC2, ZFPM1, NAA38, HAX1, ACP2, ZNF428, BAX, SRSF9, CFD, STXBP2, MRPL33, TMED3, INTS3, DHRS4L2, BORCS7, TMEM141, UBE2S, CDC34, UFC1, MRPL13, MTCH1, BTG2, ADGRG4, CCDC32, ADCYAP1, CD81, RASD1, S100A13, GCNT1, CDK10, EML6, RXYLT1, P3H3, VPS50, FIS1, MVD, SDF2L1, LAGE3, FKBP2, ERI3, COPS5, ADGRL2, TIMM8B, GTF2H2, TMEM222, ADGRL1, TLE5, DHRS7, PAXX, HDHD5, IDI1, SCARA3, MPC2, TUSC3, AQP3, MTLN, NDUFS8, NBDY, CMC1, TPST2, COX7A2, TMEM130, FDPS, PCNX2, AIG1, STUB1, UNC50, KRT19, NDUFB3, ETV1, OLFM3, NCK2, HACD1, OCIAD1, RAB25, COA5, NUBP2, SEC11C, GABARAPL2, CARMIL2, APH1B, CHM, ZNRD2, NME3, DDRGK1, ZNF580, PLD3, MIF, GC, IMMP1L, MRPL2, ATP5MC1, CYSTM1, ITGB1, ERP29, ZSWIM7, MGST3, PTBP1, BEX1, FUNDC2, MINDY3, RBCK1, SDHAF1, CERS4, ARX, TNR, F10, CYBC1, P3H1, COX7A2L, SPATA2L, SNRNP40, POLR1F, SLCO1A2, EGLN2, ZNF322, RNF43, ETFRF1, COX14, SRPRA, ARRDC1, GATD1, HACD3, ALYREF, PHPT1, C1D, TP53I13, TYW3, SMIM7, RIDA, SARAF, PMM1, FAAP20, MGAT4C, SSBP1, CD36, NAA20, ARPC1B, LRPAP1, CARHSP1, ACYP1, DMAC2, PPP4R3A, NAIP, RAMAC, ZFAND6, B3GNT8, MRPL40, HSD11B1L, POP5, C1orf210, IDS, ADH1A, RHOD, FBXO2, KGD4, CUTA, ADH6, PTS, PPIB, PALM2AKAP2, SMIM26, AMT, FKBP1B, MRPL36, ZNF706, MMP24OS, SPART, SMIM1, IAPP, NEXMIF, RRAS, RBX1, PDCD6, UQCR10, SPTSSB, PRELID1, RALYL, R3HDM4, DMAC2L, DPM2, EIF1AY, MFAP4, PCSK1N, RPL24, KRT18, TUBA4A, RCC1L, PIN1, LYPLAL1, MYL12B, SNRPG, TMEM86B, DCTN3, NHERF2, ORMDL1, SELENOO, MRLN, GRK3, NRXN1, DUSP15, MAGED2, WDR83OS, CLDN7, PARK7, H2BC11, ARRDC4, BLVRB, NDUFC2, CADM2, PRXL2B, ANXA4, RPL5, PON2, PRELID3B, TRAPPC4, ALDH9A1, NCBP3, NDUFA12, ARPC3, FAM234A, GSS, PCNX1, CRACR2B, NDUFV1, ONECUT3, ATG9A, PPP4R3B, HDGFL3, PON1, HMGN3, MZT2A, ODR4, SH3BGRL, PLPPR2, CARD19, ADGRV1, COX7B, FMC1, SELENON, RAB27A, ATP5F1C, PLCXD2, MED31, IDH3G, HIGD1A, KIFBP, TIMM13, DAD1, COMMD1, MTERF2, ERG28, RSRP1, GRK2, ZFTRAF1, FMC1-LUC7L2, HEXA, TTC32, PCNX4, BMERB1, B4GALT7, PSMB6, DNAJB2, MTX2, SIVA1, TMPRSS6, RGS4, F5, ZBED6, NDUFS7, POLR3GL, GAREM1, RO60, NRDC, UQCC3, C1orf50, TAMALIN, COXFA4L3, MVK, TLCD4, TOGARAM1, ABHD14A, STK16, THAP12, SEC61G, ERO1A, SERTAD3, RPS6KA3, ARLN, RAD50, VPS25, HINT1, SEC61B, SCG5, PUF60, RPL36AL, PFDN5, ELOB, CLU, ISCA2, S100A10, PLPPR1, LSM5, CCND2, ATP5MC2, NDUFA1, MZT2B, TMA7, ATP5F1D, DPM3, PFDN2, CFAP410, PSMA3, NAXD, ATP5PF, NEU1, TFF3, NUCB1, PIP4P1, SERPINF2, EIF5, SEC11A, PRDX4, ZNF775, ALDH1A1, DYNLT1, SNCG, MRPL51, RPS27A, RPS26, LSM2, FKBP1A, APOC3, LYSET, DGCR6L, GPX1, KCNH6, MRTFB, MSMO1, C1QTNF4, LSM7, DCPH1, STX1A, MRPL22, ATOX1, TUBB4B, CFAP20, BCL7C, TMED1, GSTO1, EIF1B, LRATD1, VAC14, MRPL54, SPINT1, SRSF7, AJM1, SNRPD1, ZFAND2B, IRX1, HINT2, AURKAIP1, ATP5IF1, GCG, ENY2, TM9SF4, IL10RB, SH3GLB2, TENT5A, MMUT, TIMP1, LRP11, NDUFB10, GCHFR, BORCS8, NDUFAB1, MRPS18C, CIBAR1, ZNF593, ATP5F1E, SUB1, MCRIP1, RNF7, PRDX2, COMMD3, JUND, POMP, ECHS1, CDKN1C, NDUFA9, INS, PEG10, UTP11, ADRA2C, NDUFB11, MRPL28, ZNF226, LRRC4C, PBXIP1, DBNL, CALY, NUP42, ALDOA, ISYNA1, COX6C, CLIC1, DYNLT2B, ILRUN, UBE2M, ACYP2, MCUB, KISS1R, RGS2, SLF2, ELOVL1, CDC42SE2, METRN, YY1AP1, RFNG, TIMM29, RETREG3, RPS27L, NDUFS3, WAPL, PSMB3, VPS28, EIF6, PRDX1, ACADS, NPNT, DRAP1, FOS, WFS1, UQCC2, DHCR7, NPDC1, GSTK1, SIL1, SERTM2, CDK5RAP3, MKKS, SNTG1, PNMA2, UPP1, SHTN1, DIPK1B, RAB13, RPL30, KHK, SKIC3, MIGA1, SF3B6, SLC66A1, ARL3, PDLIM4, PET100, CLCN5, ELAPOR1, HRAS, MTERF4, FAM241B, SPCS1, PROC, SMIM5, OSTC, SERPINA1, DOCK8, NIT2, SDC2, CNOT9, TXNDC17, SYNE1, PDZK1, UNC5A, BUD23, ID1, SLC71A1, BLOC1S2, SMARCB1, EIF3K, NUDCD2, PLEKHJ1, CBLN4, MGMT, PHETA1, MRM2, CIT, PRMT1, ATP6V0D1, KDELR1, WASHC5, BTBD17, VPS29, RPL3, TMUB1, ATRAID, CFAP36, PRELID2, CYB5A, KCNK16, HSD17B7, HMGN2, ADAMTS6, VEGFB, NDUFS5, SKP1, LMO4, NDUFB7, NEBL, ACTG1, APOH, AAMDC, FCGRT, SDHAF3, ARL16, GLMP, MED10, THAP7, DENND1B, COX17, EPS8L2, PDRG1, ACAP2, SGSM3, TPGS1, MANBAL, ATP5MF, NDUFC1, CERS5, KMT5C, CD46, DOP1A, SVBP, MRPS26, ERBIN, CHLSN, LMCD1, GSTA4, BSG, POLR2J, LDAH, VMA22, BEX2, AP1S1, GPAT4, CST3, BRD3OS, FAAP100
